Paper: PMC10667750
Source: Rummagene, which extracts columns of genes from supplementary tables. Genes are given as human symbols even where the study used another organism, and not in the table's order.

Column: mmc1.docx-0-Gene_name
Caption: Table S1: The sequences of primers used in this study. Table S2: The comparison of oviduct morphology characteristic of fat and lean lines at different laying stages
Genes (6): AMH BMP15 FAS FSHR TBP VLDLR
